Paper: PMC12270797
Gene lists read by software from the paper's tables and supplementary files (Rummagene). Names were converted to human gene symbols, whatever the organism studied; row order is not kept.

Column: main.nxml-Table_1-Gene_symbol
Genes (6): BRAF AKAP9 ELN KRAS SPEN CDKN1B

Column: mmc1.docx-1-Gene_symbol
Genes (38): FAT4 ABL2 ERBB2 FAT3 MYO5A ASPM USP6 ELN TP53 FOXA1 BRIP1 CASP8 ALK PBRM1 EPHA3 KMT2C MEN1 BRCA1 BRCA2 KRAS PTEN IRS4 CDKN1B ETV1 AKAP9 FBLN2 BARD1 SALL4 KDM6A CUX1 MAP3K1 LRP1B SPEN POLQ NUMA1 FAT1 BRAF CSMD3
